Paper: PMC12300230
Source: Rummagene, which extracts columns of genes from supplementary tables. Genes are given as human symbols even where the study used another organism, and not in the table's order.

Column: vetsci-12-00620.nxml-Table_1-Examined_Indicator
Genes (7): ATG7 GAPDH IL10 IL6 NDUFS6 NOX4 PRDX6

Column: vetsci-12-00620.nxml-Table_6-Gene_Expression
Genes (5): ATG7 IL10 NDUFS6 NOX4 PRDX6
